Paper: PMC5844292
Source: Rummagene, which extracts columns of genes from supplementary tables. Genes are given as human symbols even where the study used another organism, and not in the table's order.

Column: 1039TableS5.docx-0-Anticodon
Caption: Click here for additional data file
Genes (5): GAA, ITGA2B, SFXN1, TBX1, TGM2

Column: 1039TableS7.docx-0-Anticodon
Caption: Click here for additional data file
Genes (6): CAT, GAA, ITGA2B, SFXN1, TBX1, TGM2
